Paper: PMC3638713 (part 20 of 31)
Gene lists read by software from the paper's tables and supplementary files (Rummagene). Names were converted to human gene symbols, whatever the organism studied; row order is not kept.

Column: OTT-6-447-S4.xml.xls-t-test_p-value_threshold_0_05-Unnamed_16
Caption: Health. The fold changes of genes that were upregulated in cancer are also reported (**Supplementary Table 4**)  The fold change of genes that were upregulated in cancer
Genes (1349): MSN, DEPP1, GUSB, ARHGEF7, CDC20, SCARB2, GARRE1, ZNF862, EPHB4, IL13RA1, ARID5A, POLR2G, AIMP2, OVCA2, ARHGEF18, C6orf120, FADD, MCM7, SPP1, SLC38A6, GTSE1, LRRC42, CLIC4, MAPKAPK3, BCL6, HSPA5, TOR1B, ABCC10, SRGN, TCEA1, ODF2, TNFRSF21, STK38, ZMPSTE24, KNTC1, FCGR3B, NAGA, PTTG1, DVL3, BMP1, SERPING1, ABCF1, ATP6V1G2, NUCLEOLIN, MYC, STARD8, SNRPF, NNMT, PARN, EDNRA, ZZZ3, SGCE, RHOBTB1, CLK1, RNPEP, RPS7, GYG2, SEPTIN9, TNFAIP3, RNF2, RBPJ, COL6A1, LSM2, ALG8, MTREX, POLR1F, RUNX1, GNG11, LAS1L, GPSM3, HLA-B, MANBA, SETD4, LSM5, ISG20L2, ARL4C, WRN, H2AC12, ANXA2, PMS2, SNRPC, IQCK, MICB, FLAD1, PPT2, IL4R, POLD4, CKAP4, RBM4, POLR2H, WDR43, ABCC3, GNAI2, PSME1, IFI30, BUD31, AP1G2, ANXA1, CLN3, GPNMB, H2AC15, RPS18, CFH, SSR4, DDX3X, ELF1, FKBP15, TAGLN2, NME4, EIF4G1, TOP2A, ZNF354A, TPST1, RND2, ALOX5AP, DNAH9, RBCK1, HDAC6, CAT, TRAM1, DIMT1, TRIP11, POP5, DGKD, GBE1, POMZP3, OXSR1, OTUD4, ZNF443, VWF, RBM39, PSMD10, LCP1, PRDX4, RPN1, MSH6, RAB8A, HNRNPC, HLA-DQB1, LPCAT3, SMURF2, LSP1, FUBP3, HLA-A, PPIP5K2, LYSET, RHOA, PPP1CC, EIF4A1, HSPD1, RASSF2, SCAF8, RPS10, NME2, UQCR11, HOXA10, GALK1, SP110, RAF1, ZP3, RPA3, HIF1A, FCGR2B, ZIC1, TMED7, RPS27, AURKA, DDX23, PNP, LPXN, EMP1, TRIM24, KCNJ8, SMAD5, MYH9, ATP2C1, SUSD6, THOC1, MANF, DHX57, RYK, ZNF207, RPL14, MYO1F, CEBPZ, DECR1, MYOF, LIMK2, MAD2L1, SLC39A14, PSMB1, CTBS, CASK, SPEN, KDELR2, SH2B2, MRE11, TSR3, IFI35, TNPO1, H2AC16, ASPH, KLC1, CAST, LEF1, NUDT1, RPLP2, VAT1, TMX1, SLC75A1, PSME2, RNASE6, SLC35A3, CENPC, NIPBL, SNX13, MVP, PRPF4, POM121, MSH2, TPX2, HSD17B10, BTN3A1, PLCG2, HIP1, TTK, PALLD, ACADVL, HSPG2, ATP6V0E1, SLC39A7, H2AZ2, APEX1, KDM4A, RAB32, FRYL, IGFBP7, ADGRF5, CASP4, NFKBIA, POLD2, MAP3K7, SPRY2, SSBP1, TIMP1, SNX4, NEK4, RHOC, TRIM9, UBE2G2, TYROBP, NUP188, ACTN1, PARP1, ARHGEF6, CD2AP, ZNF337, PNO1, YIPF1, TM9SF4, SLC35D2, APOBEC3F, TCN2, LMF2, CYBB, MOB1A, JMJD6, BARD1, SUCO, LILRB4, TNC, PIGB, SEPTIN10, MYL6, PMM2, HOXD4, TNK2, CAPRIN1, SEPHS2, CDKN3, PRKD3, PDLIM1, NUP214, DMTF1, SHMT1, FCGRT, NEU1, SLC16A4, PLK1, CPD, CD1D, ETF1, COL5A2, SH3GLB1, TRIOBP, TYMS, CD44, SSR1, ABCB7, IFRD2, MYO9B, RBMX, TYMP, EVI5, ZFP36L1, FBN1, SMC5, DYNLT1, G3BP1, NDC80, NPM1, RRBP1, CALCRL, HEXA, HOXA5, MMP2, ILK, HNMT, PDLIM3, PRKRIP1, PLOD1, SDC1, FTSJ1, NOTCH3, EFNA1, COL4A2, FNBP4, SHC1, GART, PDS5A, SNRNP40, LAMB2, COA1, CTSC, RAP1B, RBM3, CYFIP1, ZNF3, DNMT1, PTPN11, P4HB, TBXAS1, LAMC1, DDX21, CEBPG, MDFI, FAM114A1, TSPAN4, PRP4K, ITGB3BP, FZD7, MOGS, HDAC1, STAT1, NSD2, BNIP2, IER2, TRIM16, PTPN2, LITAF, RALY, DESI2, GPX1, GAB1, HNRNPA1, DYRK4, FN1, HNRNPCL1, PFN1, DPY19L1, EGFL8, CLN5, CA12, ZNF512, HLA-DMB, MELK, PIGF, KHDRBS1, SRSF9, METTL18, H4C11, CAPN2, TCF3, COG2, EED, DXO, H2AX, BAZ1B, TOP1, BUB1, CFB, RAD9A, GRN, CASP3, CSRP2, NELFE, FEN1, VIM, RPL12, PRMT3, LAMTOR5, FAM120A, TAF12, RBMS1, COL4A1, ZNF384, CTNNA1, RASSF1, WTAP, PPIL3, ODC1, NUP98, DEGS1, ARPC1B, TBC1D1, GALNT1, NUP205, CITED2, UBE2J1, P4HA1, ITGA1, RPL11, TNFRSF1B, METTL3, GDF15, CYBA, EIF3F, STK10, MAPKAPK2, CIB1, COQ2, SRSF1, IFFO1, MLEC, UBE2I, RAB9A, CKS1B, VOPP1, PDAP1, RGS19, CPNE1, WASHC4, GMFG, MTHFD2, ARHGAP4, TOM1L1, ACTG1, MAP2, HLA-E, VCAM1, RPL28, GOLGA1, SERBP1, HNRNPH1, HSPA4, TMED9, MLH1, KPNA2, IMPDH2, IMPDH1, KXD1, SMC1A, MT4, F2R, NCOA6, OFD1, MBD2, RRS1, PLAAT4, VEGFA, CRY1, TRIP12, RPGR, GEM, ABL1, HLA-DMA, NXF1, CDK11A, ZNF292, PPWD1, NEMP1, TMED5, STAT3, BYSL, ANKRD17, MAP4K4, TMEM106C, PHC2, MALT1, CLIP2, ATP11B, RPL18, ELOVL5, PROCR, GNG5, RPL27A, FLNB, ARHGAP1, KRT10, URB2, POU3F2, FLI1, TXNRD1, ARHGAP25, PPIB, TUG1, PNN, SOX9, HNRNPD, WEE1, CCZ1B, ASCC2, APRT, CASP1, GLB1L2, CBX3, CSNK1A1, PTPN12, DLGAP5, DPYSL3, RNF114, ZNHIT1, RAP1A, TM9SF1, PTEN, EXT1, TRIM22, RANBP3, PXDC1, SPCS2, TMOD1, LMNB1, BPGM, HLA-C, LHFPL2, ATF6, RPS3, AP3B1, HMGXB4, YBX3, CYB561D2, PSMB8, CSTA, IGF2BP3, CFHR1, DHX15, EZH2, NUPR1, H2BC12, CDK2, HCK, FLII, ITPA, RRM1, KLF6, LAMA4, APBA3, OSGEP, ILF3, HNRNPM, KDM5A, TLR2, IFRD1, SLC35A1, HIRIP3, PODXL, PDE9A, NSMAF, RRP1B, TMED1, GNAI3, HLA-DRB3, TOPBP1, FOS, FOXF2, DHX8, RPLP0, STAG1, WDR1, TDRD3, CHSY1, NUP210, RND3, PLA2G4A, BCLAF1, CTNND1, PIAS3, ZNF200, RPE, PRIM1, ST7, CETN3, RBP1, ALDH3A2, NCK1, CEBPD, RBM6, HCLS1, RB1, TAX1BP3, KDELR1, VCAN, EIF3B, EXT2, RBM5, PCMT1, SERPINA1, MBD4, CD53, PHB1, MAN2A1, IGFBP5, TGFB2, NOP2, COPB1, TUBB, MYL12A, NQO1, CTSA, ARFIP1, PSMA2, MR1, PECAM1, TTC28, YBX1, CALCOCO2, TARDBP, RPA1, GSPT1, CANX, PCDH1, DHX9, HNRNPUL1, MAFF, RPL23, TALDO1, CD99, TRRAP, SMARCD2, TASOR, NMI, TGIF1, EIF5B, DENND2B, SLC4A2, ERCC8, BTG1, ACTL6A, E2F6, NUP160, SLC7A7, RFC4, PIEZO1, FOXC1, SF3A3, RFTN1, FCGR2A, TXNIP, IRF5, EEF1D, YY1, POLR2J, ACOX1, MCM2, CD58, RFC2, SNRNP70, LARP4, TGFBR2, GINS1, LPP, SEPTIN8, HMGB2, HMGN2, TXLNA, BTN3A2, ZNF266, LRRFIP1, GCN1, GNG12, CLIC1, INHBB, ZNF84, SEC11A, RUVBL1, HOXD3, PLSCR1, PEX3, CD163, TIA1, QPRT, RPL29, P2RX4, SLC31A1, CRTAP, FUBP1, C1QB, PRRX1, PPP1R8, LRP10, ANGPTL2, THEMIS2, NFKB1, PUM3, RNF10, ATF4, U2AF1, HLA-DPB1, SNRPB, NT5C2, SLC39A8, TBL2, NSL1, CD9, NASP, MAN1C1, IFNAR2, YES1, TPR, WSB1, DES, MED12, ENTPD1, MED20, SMAD4, SCP2, RER1, NUBP1, MDC1, HLA-DQA1, PPARD, WWTR1, PRDM2, SMPD4, MRPL19, EIF4A3, JUN, TLN1, TMCO1, IDH1, CCDC93, PRPF40A, RCAN1, RPL32, HLA-F, PPIH, KATNA1, HMGN1, ROCK1, TBXA2R, SH2B3, PPM1G, PGD, ID3, ARAF, SZRD1, STT3A, DPY19L4, TFDP2, VASP, SRSF10, FAM50A, CCZ1, UCK2, ATP5MF, MAN2B1, E2F5, TMEM109, ZFYVE26, LAPTM5, ARMCX6, MKLN1, NME1-NME2, LEPROT, RIF1, DAP3, CALU, DDX11, MRC2, SNRPD2, SUCLG2, HES1, SNRPB2, HOMER3, PEPD, CBLB, STON1, ARF4, FCER1G, NPAT, AGA, DENND5A, BTG3, IQGAP2, ADAM17, NCAPD2, MCRS1, APOC2, TMED2, SMC4, MFAP4, OLFML2A, RNASEH2A, YIF1A, FGL2, ZNF217, EFEMP1, BGN, CAV1, FCGR2C, MT2A, MKRN1, GANAB, SAR1A, IGFBP4, PLOD3, SRSF4, HDAC3, N4BP1, RACK1, FILIP1L, IL32, FCGR1A, SOX4, IFI44, NINJ1, NFIL3, NONO, CREBBP, CTNS, UBE3C, TAF2, THBS2, PSMB9, CDK7, RING1, VAMP3, VEGFB, CDC25B, STAT2, GPX7, EFS, EIF4E2, MFAP3, PABPC1, STX2, ZNF205, SND1, MXRA5, LYPLA1, SERPINH1, SMTN, CLNS1A, GRHPR, DR1, NAA10, SLC39A4, FYN, ELF2, TUT4, THOC2, HNRNPA2B1, CNPY2, ZFP36L2, TRAM2, CTNNAL1, RPN2, WDR45B, CRIP1, NCSTN, HBP1, CD14, MAGOH, PTN, PARK7, DPM2, TCF12, MDK, GMPS, ARF6, LAMB1, ANP32E, DTYMK, SMAD1, CHD4, DUSP10, CCNA2, TIAL1, RPL36A, HMGCL, S100A11, UBE2L3, DPAGT1, MACROH2A1, RPL35, POLD3, ZNF318, MYCBP, PCBP2, EIF2S2, SLC5A3, BZW1, CEBPB, RGL2, LAPTM4A, DAP, BCKDHB, PRSS23, LARS2, VCL, PHF8, CDYL, SNRPG, EN2, TULP3, CHD1, DNASE2, PCF11, KDM3A, TMED10, BST2, IL10RB, SMARCA5, NFE2L2, GTF2E1, HNRNPAB, IFITM2, FCGR3A, BCAP29, ADAM9, ERP29, MGST2, MAPKAPK5, SSRP1, UBE2C, C5orf15, AIMP1, RSL1D1, ITGB1, MAPRE1, DDX39A, PIBF1, PPP4C, KDM6B, LOX, NFATC2IP, TLR1, PSMB4, KTN1, TNFRSF10B, CLK2, IFNGR2, NEDD9, ACP2, GCFC2, TRIM21, SLC1A5, PARP4, EFEMP2, ANGPT2, HLTF, LMAN2, CDKN2C, NMB, RPS5, MTMR11, GLA, RRAS, SLC16A3, PSKH1, EXOSC10, TYK2, UMPS, KRIT1, ELOA, AQP1, SKIC3, CAPN7, RAB13, AKR1A1, CRYBG3, THBS3, ERGIC3, NUP155, USP34, ALG3, HEG1, BNIP3L, ADRM1, BRMS1, MCM3, NADK, RGS3, UCKL1, LDHA, RGS1, RIOK3, AKAP17A, GLT8D1, DEDD, DKC1, DNAJB6, CD46, PYGL, ZBTB20, HLA-DRB5, GSTP1, SLC25A13, CREB3L2, RPS12, LYZ, BCAT2, RPS8, HPS5, MRPL9, MFNG, ITGB2, CCNB1, DUSP6, RBBP8, EXOSC8, AK2, ADA, RFC1, PCLAF, LMNA, MGAT1, PHIP, KCNH2, DYRK3, SQSTM1, SRRT, HLA-G, UST, IRF7, PRPF31, HLA-DRB4, CACTIN, SREK1, WASHC5, CHEK1, GATAD1, FLNA, PTBP1, MIOS, HMBS, DAG1, LRBA, PXDN, UPP1, PDPN, HNRNPA3, FCGBP, OGG1, DPH1, DOCK2, HYAL2, BAZ2B, TMEM131, CDC23, TSPO, ZNF799, PLAUR, ATP10D, RRP9, TGFB1I1, SEC13, RSRP1, SYNCRIP, DBF4, FAM91A1, SERPINB6, HTRA2, POLR3C, SETDB1, TMBIM6, RPS11, GLB1, RBM14, CD151, GNL2, IGF2R, KBTBD2, PSME4, ALKBH1, FKBP1A, MCL1, HS3ST1, SRSF2, IL10RA, CD302, DNMBP, MAML1, SP3, CSTF2, GADD45A, LSM3, DDX17, ZWINT, XBP1, CDH11, SEPTIN6, SERPINB1, KHDC4, ARPC1A, SNAP23, GPN1, SLC16A1, LCP2, IRAK1, PSMD9, BAZ1A, SEC24A, HMG20B, GNA13, SPOUT1, PRRC1, HLA-DRB1, PSMF1, PTTG1IP, MUTYH, ELOB, CXCR4, TFDP1, RPS15A, BLMH, ZC3HAV1, ENG, RPL23A, UBE2H, SUN1, DDR1, ITGB5, LGALS1, ICAM2, SEC61B, NAMPT, SOS1, PIK3C3, ESYT1, DYRK2, MPV17, DHX16, VAMP5, PBX3, DAD1, RECQL, SAT1, DDOST, DPYD, DIAPH1, TRA2B, TRIM14, PLP2, SEC24B, NID1, HDGF, PCNA, STARD7, HMGN4, LSM1, NECTIN2, MYO1B, TARS1, SLC7A1, CNOT9, LIG3, SIVA1, SPARC, AGPS, VAMP8, PRCC, TP53I3, ZNF146, DNAJC2, BCAT1, CLK3, H4C12, EMP3, DRG2, PTPRC, JAG1, CBFB, XPO1, ING1, TDG, ATP13A3, SYPL1, C1R, GSAP, ADCY6, SAP30, PGGT1B, HAT1, MRPL12, TARBP2, POLR1C, HADHA, CASP8, AFF1, SSR2, SLC29A1, CDV3, ZNF267, DEK, SLC25A46, GLG1, MAPK7, MTF2, INSR, BRCA1, BTF3, UTP18, PAPOLA, QKI, NFATC3, DOK1, PPP4R1, TNIP1, EPHB2, CPVL, HSP90B1, CPSF4, MCM6, BTN3A3, RAB27A, EEF1G, RCN1, RDX, SLC33A1, TAP1, MYD88, GOLGA4, LGALS3BP, CDH5, CARS1, GSDME, SP100, UBTF, HMGXB3, OBSL1, PRPF3, PTPN1, CENPA, PDIA4, POFUT2, TBC1D2B, B2M, CCT3, PLTP, EIF3I, MFN1, KDM1A, COPB2, PROS1, RPLP1, PDIA6, H2BC21, RPS2, ANXA5, TFRC, HMOX1, NOAZFP, IGFBP2, TAB2, ADM, DDT, CKS2, LUC7L3, TNFRSF1A, SNRNP200, RBMS2, CALD1, ANP32B, MID1, RO60, USP1, RELA, IGSF3, COMMD4, NCBP2, LBR, UBE2L6, XRCC5, ITGA7, PLXND1, CAVIN1, PSMC2, LPL, NVL, NPC2, TMEM243, SS18, EIF3D, HNRNPU, RBBP4, DDX19B, PSMC3IP, PDGFRB, IFI16, IQGAP1, DHFR, PRKDC, RIPK1, STK17A, GCH1, CD63, TWF1, BET1, PIM1, PAK2, BACH1, GTF3C2, LARP7, B4GALT4, ARL4A, H3-3A, GPR183, UBA2, AGRN, SMARCA1, CFI, DDX5, ILF2, SERPINE1, SNX1, NUP42, IKBKB, KEAP1, SFPQ, CAD, RPS19, LYPD1, TRIP6, PEX1, CTSL, SKIC2, PAN2, RIT1, MYDGF, VGLL4, NAB1, LYST, RP2, FNDC3A, PGM3, BOLA2, LPCAT1, ARHGDIB

Column: OTT-6-447-S4.xml.xls-t-test_p-value_threshold_0_05-Unnamed_18
Caption: Health. The fold changes of genes that were upregulated in cancer are also reported (**Supplementary Table 4**)  The fold change of genes that were upregulated in cancer
Genes (1202): FARS2, NID1, ALOX5AP, BNIP2, BTN3A3, PECAM1, SNX1, FAM114A1, PGM3, CDK19, ETV1, IL27RA, GNAI2, WWTR1, CCNG1, PLP2, VAT1, BRD3, IFNGR2, BLM, PTPRE, NFATC2IP, AEBP1, ITGB5, LTC4S, SYNGR2, GALC, NSL1, GAA, RSL1D1, MXRA7, LARP4, RDH11, RPL23, SLC16A4, LPCAT3, IFNAR2, NAE1, YIPF3, RPL13A, PTPN9, H2AZ2, CETN3, NFATC3, EFCAB14, PSME1, CTSA, EIF3F, ZFP36L2, ARPC1B, POLD4, S100A9, DLST, ZMYND8, FLII, LEPROT, LIPA, SNED1, ABL1, HNMT, GYPC, PHF3, DHX16, CDK11A, AGPS, RER1, ZMPSTE24, RAMP1, TLR2, LILRA2, GPNMB, B4GALT1, APOC2, RAB9A, ZFHX3, PAK2, LPXN, COL16A1, ECI1, CEMIP, ZEB1, TIMP4, ECM2, ARID5B, MBTPS1, ZNF267, INTS10, MANBA, LSM14A, TBXAS1, MLX, STAT3, EED, PHF21A, NMI, ROBO1, PATZ1, CPSF4, APC2, LTA4H, METTL3, SEC11A, STK17A, MAD2L1BP, HDAC6, OSBPL8, SRPRA, CNPPD1, ARHGDIB, EFEMP2, PCBP2, NUP214, PRKD3, PDPN, HLA-G, CCZ1, NONO, HMGN4, RPL12, DHRS7, COPB1, ARHGEF6, GM2A, LAIR1, P4HA1, ALDH3A2, TMED3, EEF1A1, WSCD1, ECH1, DAXX, RHOA, TUT4, PRDX4, LYZ, STARD8, ZNF22, GUSB, MED13L, EHBP1, CD40, MLEC, KLHL9, HNRNPM, MAN2A1, SLC39A7, ALDH1A3, PRKD1, ASCC2, DGAT1, TASOR, RACK1, TSR3, LGALS3BP, DNASE2, PABPC1, IFFO1, URM1, CMC4, TLE2, SLC39A4, ITGB1, HNRNPH1, PLEKHM1, LCP2, PDE9A, SLC22A5, VSTM4, AFF1, UTP14C, C3AR1, DENND2B, ILF3, RB1, TRIOBP, RPL15, CEBPD, HDLBP, EDNRA, RUNX1, TXNIP, CSF1R, TPP2, KLC1, ARSA, LRP4, TPR, UGDH, SLC1A5, GSDME, CSF1, ELF1, RIPK1, SPG11, BAX, CD2AP, PPFIBP2, NUP42, FKBP15, PPP4R1, NPM1, ANXA5, DAB2, HLA-DMB, ST6GAL1, CNOT2, COL15A1, MEST, ABCC10, CXCR4, SERPINB1, SSRP1, ID3, TMEM147, TGIF1, PIAS1, COPB2, RBCK1, PODXL, STX4, THEMIS2, PHF2, GYS1, TRAF3IP2, TMED9, HLA-DPA1, GEM, IER3, CPVL, BARD1, ZNF84, AP3S2, LGALS9, SOX13, NKX2-2, FZD6, ELOVL5, RETREG3, CDK4, NT5C2, RBMS1, EPS8, CTSC, RPS4X, CLK3, EFEMP1, NFIB, VEGFB, VGLL4, SEC22B, GMPS, VARS1, PLAT, CTNS, SYPL1, HNRNPA1, CD68, RPS6, BLVRA, GBE1, CYB5A, C2CD2, TRIM14, CPQ, PHF8, ASAH1, SCARB1, WAS, TRIM27, RBM14, RANBP3, E2F6, SRPX, BAZ2B, ARHGEF10, YBX3, SNRPE, HLA-DRB1, PHYH, GNG12, B2M, C1QB, SDF2, NUCB2, SMARCA5, OBSL1, C4B, FBLN5, BBIP1, SUSD6, GPX7, MAML1, MKRN1, LAS1L, ANGPTL2, PSME2, RSRP1, MVP, NFKBIA, RECQL, CTDSP2, TRAM1, MYL6, BBS9, FUBP3, ZNF266, GNA13, ARPC1A, PROS1, RPL23A, CTNNA1, UBR2, RPGR, SHC2, SNRNP35, SPOP, TBC1D1, HLA-E, OTUD4, HEG1, RRAS, CREB3L2, DHX15, DOK1, ADGRG6, PSMD9, ACY1, PHC2, NFE2L2, ISG20L2, SLC2A5, TSPO, UPP1, PCBP4, CMTR1, GLT8D1, CDK7, EMP2, MPDU1, SOX10, PRKRIP1, LTBR, LYN, CRLF3, ERCC8, EMP1, CELF2, MAP2K3, GLA, RRS1, MRC2, NAB1, PDZD2, TPP1, SPCS2, LAMP1, POM121, C1S, MFAP3, TRIM26, SLC43A1, ZCCHC24, EPN2, ADAM28, SPEN, KLF9, SNRNP70, ABHD14A, CAP1, RGS1, PCGF2, MAPKAPK2, AKAP13, KDELR2, CTSO, RYK, FGF2, PPP2R2A, ZNF217, ASTN2, TMED5, MBD4, S100A10, TOP1, AKR1A1, AATF, UMPS, HCK, KHNYN, EIF4EBP2, RIT1, TIAL1, NPC1, DPF2, PLCG2, RPL36A, SEC61B, CAV2, DOCK1, VWA5A, GCFC2, S100A11, SLC35D2, RCAN1, PLCE1, ZFYVE26, CD302, BLMH, PTPN13, RAF1, HSPA6, LAPTM5, TGFBR2, MTHFD2, SEPTIN8, BMI1, EHD1, FNTA, PICALM, ADAM10, MT4, CTDNEP1, GOLGA1, DMPK, RPLP1, BTF3, SNRPA, PSMD5, XPC, TMEM87A, IL6ST, GPSM3, UBE2L3, RBM42, PARP4, TNFRSF21, WEE1, WAPL, VRK2, TLN1, ASXL1, HIP1R, PTPN18, SPARC, TNFRSF10B, SLC12A4, PCGF1, CDYL, IL13RA1, PRPF40A, ARHGAP19, EFNA1, MUTYH, CEBPA, ITPRID2, UBE2A, MCRS1, SPRY2, PHIP, NAGLU, XBP1, PTEN, RASSF2, SLC16A3, MFGE8, SEC13, GLB1, MBD2, ADCY9, SCRG1, ZBTB5, QPRT, HLA-DPB1, WSB1, RBP1, UBR5, ACP2, LUC7L3, SLC7A7, DTX2, POLD3, DR1, ACTN4, CEP350, MRPS31, UCKL1, EXT1, NUP188, FCGR2A, PAPOLA, ERP29, PTPN1, TCEA1, CD163, FYN, KLF6, MRPL19, QKI, SEMA5A, IFIT2, MAPRE1, SMAD4, TCF3, NECTIN2, ZBED1, DYNLT1, MYO1F, USP8, CD1D, CLK2, ACTA2, CLK1, SEC23IP, PCDH1, SMPDL3A, RPS7, IK, VIM, BICD2, GARRE1, PYGL, THBS2, VWA8, PABPC4, SLC29A1, TARS1, C1R, RGS10, FEZ2, SEC24A, MAPKAPK3, OSMR, SCAMP3, MLXIP, CUL4B, PALLD, SMTN, SMPD1, RPL19, TRIP12, VAV1, WWP1, HNRNPA3, TXLNA, HLA-DRB5, TSG101, AKR1B1, ZFC3H1, CFI, PTPRG, ZHX3, NACC2, ENG, SWAP70, CTCF, MTMR11, ATM, PIK3C3, TMED10, PIK3CA, DDX19B, RBMX, ANXA2, UBA7, SMARCD2, DAG1, GDI2, SSPN, VAMP5, PDGFRA, ZNF337, DECR1, SLC33A1, RRBP1, SMC1A, IL10RB, EXOSC8, DLC1, P4HB, VAMP3, YJU2, TNFRSF1B, DDX39A, SLC46A3, ARAF, LSP1, LITAF, RPS3, MSN, MITF, F13A1, AP3B1, JAK1, BUB3, MCL1, SLA, BACH1, SERBP1, KIF13B, CD99, ARAP1, CBFB, LYPD1, SCARB2, RPS8, ZSCAN26, CALU, ETV5, STAT5A, STT3A, BRD8, TLK2, U2AF1, COQ2, POLDIP3, MYOF, SGSH, TRAF4, SRGN, FCGR3A, ADAM17, THAP11, RPP30, HLA-B, RNASE6, FEM1C, PRIM1, DPY19L1, CFH, CD53, GCN1, M6PR, FNDC3A, NCSTN, MATN2, GRHPR, CLIC1, EIF4A3, DLG5, TIMP2, PDIA4, TRIM21, KDM6B, MTCP1, IL4R, NRIP1, GAL3ST1, RPS23, PEX3, CD58, PDLIM5, SLC31A1, CD59, DEGS1, N4BP1, TNS2, ZBTB20, ATG5, BTG2, PGRMC2, DESI2, SNAP23, ACO1, ERGIC3, HMOX1, CLEC2B, OS9, SLC36A1, ARHGAP1, ELAC2, BTN2A1, TAP1, DPAGT1, HCLS1, DOCK2, RBL2, BID, EEF1D, DUSP6, RNASE4, MLH1, LY86, CLN3, HEXA, UCP2, SEC24C, TYROBP, APOD, ANKS1A, HTRA1, CHD8, ARHGAP12, JUP, BAMBI, SP100, RELA, LMF2, ADCY6, DELE1, RIPK2, MGAT1, TNFAIP3, EGFL8, RAB31, TRAPPC8, EIF3E, TUG1, ALOX5, MAP3K11, ATAD2B, RPL13, CTBP2, SMAD2, SNRPF, LRP1, CLIP2, H2AC19, CAV1, SLC25A46, DDX17, PEPD, EVI2B, ARMCX6, CAPN2, SREK1, PPWD1, NCOR2, CCDC93, NCKAP1L, HSD17B10, GPX1, DPYD, HNRNPA1L2, SP3, MAP4, HNRNPUL1, CTNND1, CEBPB, IDH1, SH3GLB1, EIF4B, PSMB9, CCZ1B, REV3L, UTP18, ATP6V0E1, TMEM115, TNPO1, CYP2J2, CSK, VSIG4, SYNM, DDR1, PCMTD2, PTPRZ1, GNS, SEPTIN10, MORC3, CTNNAL1, SUOX, RPL7, IQCK, CYFIP1, RGS19, TRIP10, FBXO7, MPST, CD4, ALG8, CEBPZ, PTBP1, PTPRC, ELF4, GBF1, S100A8, MAN2B1, FCHSD2, CD9, NOAZFP, YBX1, FCGR2B, ZC3HAV1, HADHA, C4A, IRAK1, RBMS2, YIPF1, HMGN1, OSGEP, KEAP1, NME2, SGK1, THOC1, SAP30, PTTG1IP, OGG1, ESYT1, IRF9, MNDA, TCTN3, RAB8A, LPCAT1, POLR1F, LIMK2, CD44, HLA-DMA, SYNCRIP, CD14, HLA-DRA, DHRS1, ITGAX, IGF2R, DENND5A, SLC35A3, POLD2, HLA-C, EML3, SAMHD1, GGT5, MKLN1, SERPINE2, SPECC1L, PRKAB1, SNRPG, PUM3, TRIB2, TFDP1, ACOX1, TGFB1, CHSY1, SH2B3, AXL, ITGAV, ANKRD17, SERPINF1, BCS1L, GTF2H5, SRSF9, CNPY2, FCGR3B, VWF, NCK1, PRPF3, SORBS3, GTF2I, PLOD3, DHODH, RPS2, TLR1, IFI16, IL10RA, SOS2, SULF1, AMT, SRRT, RCN1, RING1, NCOA4, CHD1, HLA-DRB4, DHRS3, SMARCC1, CBR3, LSM2, TYK2, MTF2, PLIN2, IFI35, CHD4, LMAN2, CSPG4, DNMBP, ZNF862, UBE2L6, ITGA5, NUMA1, ANGPT2, FCGBP, LBR, MYCBP, CLN5, MAP3K7, FNTB, NIPBL, FOXN3, FKBP5, MDK, GRIK2, HMGXB3, PCF11, KDM5A, HLA-F, CCT3, RPS27, SF1, TADA3, FGFR1, RBPJ, GPR183, SLCO2B1, RAMP3, ANP32B, SMC5, CTSL, SMURF2, INPP5D, CBY1, AFAP1, EFS, CHL1, RNPEP, ARF6, EIF3D, ADAM9, HDAC1, LPL, SDHC, POLG, MMS19, PDE6D, TCN2, SVIL, TRIM22, FADD, TAF1C, IL11RA, COMMD4, TAX1BP3, RIN2, ITGA2B, ZC3H4, C6orf120, SRSF2, SRSF4, VAPA, ARIH2, CCR1, ABCB7, ARHGAP22, PHLDB1, GAB1, TRIM13, CSF2RA, CKAP4, RHOC, PPT2, POLR2F, CALCOCO2, LAPTM4A, JMJD6, YIF1A, GPS2, HERPUD1, ATP10D, SPRED2, SND1, TNFRSF1A, APBA3, BTD, C7, HBP1, ROM1, SERPING1, ROCK1, PRPF31, VEZF1, TRAPPC3, COL9A3, LY75, MOB1A, PSIP1, GNG5, SETDB1, SMAD3, UFD1, TMEM109, TMOD1, RPL27A, CD33, CXCL12, PXDC1, APOBEC3C, PI4KB, ARHGEF1, NUP88, MERTK, PLXND1, SAT1, HSD17B4, PSMB8, GOSR1, MYDGF, NAGA, ZNF205, POGZ, SS18, RDX, NCOA6, CDH11, GTF3C2, PNP, PBX3, STK10, GATAD1, TM9SF1, ZSCAN9, ARHGAP45, CTDSPL, TNIP1, ITGB2, ZNF292, NEK7, CDV3, RPS12, NME4, BTG1, SASH1, RPN2, AK2, CPNE1, SSR2, IL18, SERPINB6, FOS, ZMIZ1, HLA-A, PPIL3, TOPORS, SUSD5, ZNF24, RPS13, INPPL1, GPX3, RPS15A, CAST, NT5E, NINJ1, DIS3, NME1-NME2, MDFIC, TIA1, PPM1D, WNT5A, PIEZO1, TLR5, SGCE, SFPQ, GADD45B, TNFSF12, CDC25B, RPS17, PNRC1, BMP1, LEF1, EEF1G, WASHC4, NUP205, ZNF3, APOC1, ACTL6A, LAMA4, USP24, ACTG1, EIF4A1, DISC1, MDC1, SIKE1, ATP10B, SF3A3, HMGB2, TARDBP, PXDN, HYAL2, CAD, NXF1, AHR, RPL30, TBC1D2B, CTBS, DDIT4, ZNF148, GNL2, RP2, LILRB4, KDELR1, PIGB, SYK, RPL17, FYB1, ELF2, GANAB, DPYSL3, HDGF, DUSP4, NR3C1, BTN3A1, ZNF384, HMGXB4, MYD88, PHB1, MEIS1, IL1R1, C2, MYL12A, BCL6, RGL2, HLA-DRB3, ILK, CFHR1, DENND3, CLASRP, SNX4, SASH3, SPRY1, CD74, CASP1, HTRA2, NASP, SAMD4A, NFKB1, RO60, MGST2, SEPTIN6, IRF2, ZNF133, SLC30A1, TPST1, CDKN2C, SOX4, SF3B4, WBP1L, LRBA, KCTD12, PRCP, FCGRT, PTPN12, SLC25A1, TM9SF4, CRADD, LHFPL2, CAT, GART, GRN, TSC22D3, MXI1, RBM4, MYH9, CHST3, H2AC18, TALDO1, NADK, NUP98, BMP7, GSAP, ACIN1, NPC2, RPL11, PDIA3, CASK, DAP, SHC1, RRAS2, ST3GAL5, TDRD7, IL1RAP, PAF1, UST, FGL2, EPB41L2, DEDD, RBBP6, DIAPH1, SLC35A1, EXOSC10, LRP10, MED12, NINL, ERCC5, NPAT, VEGFA, GNE, IGFBP7, DYRK2, EXT2, SMAD5, NEK9, ASIC1, ABCF1, ASCL1, ADORA3, RPLP0, P2RX7, SALL2, KATNA1, ITPR2, DNAJB6, HPS5, NAP1L1, MYO9B, DDX21, RBM4B, AIF1

Column: OTT-6-447-S4.xml.xls-t-test_p-value_threshold_0_05-Unnamed_20
Caption: Health. The fold changes of genes that were upregulated in cancer are also reported (**Supplementary Table 4**)  The fold change of genes that were upregulated in cancer
Genes (1101): PDGFRA, SETD1A, TSFM, U2AF1, SNRPG, BANF1, H2AZ2, PSKH1, COPS6, GSTZ1, UBE2I, EGFL8, ID4, RPL19, RNASEH2A, IRF9, TRAPPC6A, CBLB, PDAP1, CCZ1, VASH1, PDLIM5, RPS21, KLHL20, PHF1, METAP2, BRMS1, MGA, ADAM17, PPIF, NDUFA7, SETDB1, ZNF76, TNIK, PSMB3, AIP, ZNF384, NBPF1, MRPL23, NOP2, CEBPZ, DHFR, BMP7, TIA1, MTX1, CALCRL, RRAS2, SP3, CCT7, STON1, IFIT2, SNTB1, BCL6, RAB5B, GSTM2, MCC, PAPOLA, SNRNP35, ANP32B, TOP3B, EPHB4, MPDU1, PPIB, OBSL1, EXT2, HLTF, RAB13, SLC7A1, CDK9, HMX1, STX5, DHX9, ZNF22, MNAT1, MOGS, CLCC1, NXF1, ACIN1, NASP, SNRPF, PYCR1, MYH10, CREBBP, VWA8, TRIM52, RHOC, SLC22A6, NUP188, BOLA2, TCF7, LRP6, FLI1, SS18, MDK, ABCC6, PES1, PTGFR, VPS26C, RASSF2, SSR4, PEX5, PSPH, SMG6, CEP350, SNRPC, IER3, SLC6A8, GTF2A2, NDUFB7, NPAT, MARCHF2, RFC5, EIF4EBP2, CLCN2, RAB31, SAFB2, SP110, EXOSC8, EIF2S3, ATPAF2, MYC, TRIM16, NBPF11, ZBTB5, GAB2, ZRSR2, PHB2, CBY1, MPHOSPH9, BCS1L, IVD, RASGRP2, ALDH4A1, FADS2, GNGT1, ZNF84, PUF60, FUBP3, SEPTIN8, SH3BP1, ATAD2B, SORBS3, ABCB4, SKP2, MAP4, CDC25B, PLTP, EDN3, TSN, PATZ1, ACAT1, REV3L, HSD17B10, GSTM4, HSPG2, RPS2, WIPI1, PABPC1, TGFBR1, SEC11A, CSTF2, ABCF1, IRAK1, H1-0, RPL30, SAFB, DCX, CUL4B, IMPDH2, NR1H2, RGL2, TCN2, RBM19, NSMAF, CREBZF, GOSR2, MDC1, STK10, CLDN5, SAMM50, TPP2, MAN2B1, NBPF9, YIF1A, NUP93, SAR1A, NUP88, BARD1, STARD7, CHD8, GNB3, KATNA1, MECOM, VARS1, PDCD11, E2F6, SRP19, TMEM131L, DGAT1, CLPP, RCN1, BRD3OS, ASTN2, ZNF292, HEG1, LIFR, ZNF516, SALL2, NFKBIL1, MBD3, KAT2A, ALG3, POU2F1, IGSF6, DDIT4, NCOA4, NIPBL, NF2, CS, EYA1, RPL18A, PSTPIP1, GPD2, CASP9, FAM110B, DAAM2, UBE2G2, GMPS, CYP2A6, F2R, DDT, SNRPB, BST1, RPS14, GATAD1, YBX1, DDX49, BBOX1, IGF2R, TUG1, LPXN, CSPG5, TM7SF2, UBR5, BTF3, BCHE, DDX19B, DYNC1I2, PTEN, SRSF3, NME6, CA5B, ACOX1, PLPP3, ARMC6, SEC24A, RAD52, APOBEC3G, PPFIBP2, SFPQ, STAT5A, AZGP1, RPL37, PCBP2, CCND1, CHD4, ZNF148, MTHFD2, PPM1D, CHST10, GPKOW, ECH1, UBE2C, SSR2, GABPB1, VSIG4, SEC22B, CASP8, STX10, ZNF688, FBN1, YJU2B, RIN2, SMAD5, DNMBP, CCZ1B, DIDO1, RPL4, NFKBIA, CCT2, RYK, AKR1A1, LSM2, RPS11, ISG20L2, GCDH, ADRM1, RNF113A, SSPN, MYO1F, DYRK2, OSBPL8, HNRNPC, PHF8, ILF3, NAE1, MRPS31, PPM1G, EIF3B, BUD31, METTL3, GM2A, DPYSL3, NSD2, TNFRSF21, HADHA, NAGLU, CSDC2, PFAS, FUBP1, MED12, SURF1, APEX2, R3HCC1, UMPS, CENPC, CHD1, DGCR2, RBBP4, MMP1, PPT2, RSL1D1, RPLP2, GAB1, LUZP2, CDK11A, NONO, RPL32, DHRS12, NCF4, CLK2, AIMP2, TNFRSF1B, LAPTM5, GATD3, ELF1, MT1X, KLHL25, RPS18, NFATC2IP, ASAH1, TOX3, GANAB, RB1, NCAPD2, MCM7, RPS15, CNPY2, CUL4A, TARBP2, PDCL, NUMA1, PPFIA1, TAF6L, PARD3, EVI5, PPP2R5A, NME1, CD14, RBM4, ATXN2L, MANBA, TOB2, PFDN5, PARP4, ABCB1, LILRB4, ADIPOR2, BACH1, SLC16A2, NUP160, CDK4, BMP2K, BOP1, SART1, EXOSC2, TPR, RO60, MTR, HPGD, COG2, POLR1C, RPL3, TMED3, SMAD9, NTHL1, JRKL, TENM4, CBS, HADHB, DNM2, PCNT, HOMER3, IFT70A, MAPK4, NBPF10, CSNK2A1, DDX17, RPL29, ZHX2, DEDD, PTTG1IP, RPS15A, AGRN, CKS2, EIF4EBP3, GALK1, IRF7, PPP1R3D, PCBP4, HMGN2, RASSF1, TSG101, DIMT1, RPL27, POLR3C, TGFB1I1, NFE2L2, CTH, ODF2, HNRNPAB, RRAGD, NDUFA9, SAMD14, GGCX, PRP4K, UFD1, UQCR11, CLNS1A, ACD, SEC24C, CHRNB1, BCKDHB, NOTCH3, BMPR1A, TRRAP, SPECC1L, FKTN, WWOX, FLAD1, GSTP1, BLVRA, PPP4C, ACY1, PPIC, MTHFS, CASP1, CCDC93, RNF139, STK38, RBM6, DECR1, OLIG2, TRIOBP, APRT, RPN1, TNPO1, MCM3AP, PRDM2, PPP2R1B, SCAMP3, HNRNPCL1, SLC25A46, XBP1, PRCP, INSM1, DESI2, NVL, CDC42EP4, PRKD3, KYNU, PRKAR2A, RPL23, RPS25, DDX39A, MTREX, CRYAB, DVL3, PRCC, RPS12, CALCOCO2, BMP2, TBCE, PRMT3, TNRC6B, KAT5, PCSK7, OFD1, BAIAP2, MCCC2, DTX4, NBPF14, GRN, RBBP6, HPS5, HMG20B, PRPF3, PHLDA1, RING1, FNBP4, HSPD1, NUDT1, APBB2, XPO6, CNOT9, PRPF31, RPL8, MYCN, ADGRG1, RPL23A, BTG2, SNAP23, RPS3, ARMCX6, PCGF2, SLC15A2, CTBP2, BAZ2B, UTP14C, GRHPR, MYDGF, BTK, YIPF3, SLC16A1, ODC1, DKC1, NCAPD3, PRPF6, ZNF24, AGT, ZNHIT1, CHD9, PGD, SND1, CTNS, UBXN1, SOX2, FTSJ1, PARP1, FBN2, NFKB1, RPS23, CRCP, TGIF2, CCS, EIF4EBP1, IFRD1, MLH1, PNN, GALK2, CDYL, LSM1, DIS3, APC2, HNRNPA1, LSM7, MCL1, PRR3, BNIP3L, RPS29, ZCCHC14, ID1, PIK3IP1, SAP30, LAS1L, CYC1, MXI1, NUP98, PLOD3, TRIM26, FLII, RPS17, NEMP1, DNPH1, FOLR1, PMVK, NBPF15, GNAI3, ATP5ME, EHMT2, SOCS2, RPL13A, NFATC3, RPL36A, ANGPTL2, UBAC1, GIGYF2, SLC25A16, HIRIP3, TRIM21, GAS1, ERCC4, GNAI2, PAK2, ASCL1, SLC3A2, GSTM1, RHOA, CD99, SSRP1, FYN, PSMD11, HNRNPA1L2, ETV1, RALY, RRS1, PDE9A, CYB561D2, ZNF3, NCAM1, PMS1, ABHD14A, ANP32E, MTCP1, TXN2, SEC23B, PPWD1, VAT1, NME2, AAMP, RASA4, MED13L, LAMB3, QKI, NOP56, RNPEP, HNMT, CLK3, SERPINH1, ZNF177, CEP57, GABARAP, HP, CASK, POLD3, BRD2, WASHC5, AR, CPNE3, HMGB3, FOXN3, ZEB1, HTRA2, OGG1, NAP1L1, PPP4R1, OS9, COQ9, PLCD1, KAT6B, UTP20, RPS28, IGFBP4, TP53I3, EIF3G, EHD1, PWP2, CMC4, NMB, TBXAS1, H2BC15, PSME4, BCL10, RPLP0, LGALS9, FNDC3A, SLC12A4, CTSO, MAX, POLR2G, RXRA, N4BP3, RAB9A, PSMB9, RPL10, RAF1, DEGS1, CDH5, BPTF, RPN2, PITPNA, STIMATE, PTBP1, HIBCH, RPL35, BTG1, FAF2, HBP1, LIAS, TAF4, QRICH1, XRCC4, LMF2, RPS8, FICD, ST7, CLN5, DHX38, MARCHF3, NME1-NME2, ZNF629, DTYMK, TOE1, DDX23, ALDOC, TSR3, LRRC42, FKBP15, KDM3B, GPAA1, NUPR1, NELFE, ABCC8, JMJD6, RPS19, ATM, RPS16, CLEC3B, POU3F2, ILF2, DYNLT1, CCL19, RPP30, PGM3, COG4, DAD1, DPF2, RPS27, ZFP36L2, DDX52, STAMBP, POLR2H, XPA, JAK1, H2AC18, SPEN, SLC31A1, COL5A2, AKAP13, ECI1, PEX3, ZNF423, HAPLN1, ARHGAP25, RPS6, CDC23, HOXD1, PRPF40A, AGGF1, FILIP1L, AP1G2, NUP205, NDUFS7, ARHGAP12, ATOX1, TLR6, THOC1, DDTL, KDM1A, POLD2, H2AC19, INSR, RAMP1, IL10RB, ACAA1, AASS, PDIA4, RPL14, AP3B1, FADD, ZCCHC24, PCGF1, EIF4B, DHODH, AURKA, GRIK2, EGFR, GLUD2, ABHD5, GAMT, COX8A, POGZ, NID1, NUP214, MAPKAPK5, DGCR6, FCHSD2, DELE1, ACYP2, GLUD1, EXOG, TLL1, PARP3, TRAF3IP2, AP3S2, SORD, MST1, NCSTN, YLPM1, SOX4, RND2, SCRG1, LPP, COIL, RDX, H2AC8, LRIG1, ACOX2, CASC3, MKRN1, ARAF, LBR, PFDN1, MTM1, PHLPP1, RER1, LSS, STAT5B, SHMT2, KCNN3, EIF3D, ZNF862, MSI1, MAPK8IP1, STAT2, SHC2, GK, TCF3, RBM4B, MAPRE1, GMFG, BID, SPCS2, PTPN1, DNAJB12, MINPP1, CARD8, PTTG1, GUSB, GTF3C2, POLR2J, HMOX1, HDAC6, SASH1, ABL1, ZNF263, IFI27, IQCK, IL10RA, ASGR1, EMG1, PHGDH, HDGF, RPL13, ABCB7, HMGN1, SUCO, TGFBI, TYROBP, INPP1, RASA4B, ELN, ASCC2, TDRD3, EEF1G, DGCR6L, SRSF6, SNRNP200, NFIB, FAM50A, INPP5B, NDC80, E2F5, CDK11B, NEDD9, HR, RPL7, GCOM1, SOX13, UST, PAN2, AATF, DENND5A, RPL11, ARHGEF7, RHOBTB1, COLGALT2, UBTF, NINJ1, PMPCA, CLN3, CSTA, BCKDHA, MYO9B, CTNND1, COMMD4, UCKL1, FCGRT, EIF4G1, DHX30, ESS2, KYAT1, GPS2, MAN2C1, EEF1D, SF3B2, ERCC8, SYNE2, APBA3, ARHGAP1, EFS, SNRNP40, N4BP2L2, TOP1, DRC3, PIGB, IFI35, MAP4K4, TMED9, CYP2A13, PQBP1, CDK2, P4HB, DYRK4, DHX16, TXNIP, DDR1, NBPF8, APEX1, VOPP1, MEIS2, ZNF592, POLR2D, BNIP2, ZFX, RBM14, ERI2, GNA13, GSDME, DPAGT1, C3AR1, SSX2, DDO, CDC42BPA, ERGIC3, YIPF4, VEZF1, RPL12, KCNA1, ZBTB20, SMURF2, NCKAP1L, WDR45B, IDH1, ZFPL1, PHF21A, EIF3F, RELA, RPS9, EMD, TSC2, LCP2, NEDD4, CAD, LGALS3BP, MMP2, MBOAT2, PPIL3, MAP2, RPL15, TBX2, RDH11, IFI30, GPSM2, NCOA6, ARAP1, RBM3, TMEM87A, EEF2, IFNAR2, TTPA, NECTIN2, SNRPA1, VEGFB, RANBP3, ERCC5, SPAG9, DPM2, TIMM44, NME4, RPS10, CSNK2B, TRIM9, SOCS6, AKR1C3, YJU2, KAT8, PGGT1B, NOVA1, CAPN2, ABCC4, TFDP1, PFN1, NF1, RPLP1, KEAP1, RPS13, TRIP11, EIF3E, TMEM186, STK3, ZNF205, CCT3, RPL17, MOCS1, TSC22D4, DRC4, ZNF337, COMT, PHB1, H1-10, MVD, TK2, USP34, GALNT2, MPST, RBM8A, EPHB1, HNRNPL, PSMF1, URM1, FGF2, NBPF12, IDH2, TBC1D2B, BRD3, SNRNP70, TAF12, RPL24, AKAP17A, MBD2, RRP1B, SLC39A14, MALT1, PYGB, ANKHD1-EIF4EBP3, NKX2-2, PPP1R10, API5, MAGED2, SRRT, LIMK2, KDELR2, LAMA5, CSK, QPRT, DENND2B, FAU, HMBS, TLN1, TCEA1, DCAF7, PRKAB1, TEX30, RPS5, GABPA, MAPKAPK2, SCARB1, POFUT2, POLR2F, CPNE1, RPL10A, C1QL1, TFCP2, TCF12, H2AX, CCL8, VCAN, HIPK2, TUFM, P2RX7, RACK1, CYP2A7, PIAS1, FBL, CCT4, DLG5, PFKL, NFIX, CLK1, TRAPPC12
